Paper: PMC9286484
Gene lists read by software from the paper's tables and supplementary files (Rummagene). Names were converted to human gene symbols, whatever the organism studied; row order is not kept.

Column: ijgm-15-6127.nxml--Gene_Markers
Caption: DOCK4 expression was significantly associated with most immune marker genes in patients with STAD (**Table 1**)  Correlation Analysis Between DOCK4 and Relate Genes and Markers of Immune Cells in TIMERCD19CD79ACD3DCD3ECD2CD8ACD8BCD86CD115(CSF1R)CCL2CD68IL10INOS(NOS2)IRF5COX2(PTGS2)CD163VSIG4MS4A4ACD66b(CEACAM8)CD11b(ITGAM)CCR7KIR2DL4KIR2DL3KIR3DL3KIR3DL2KIR2DS4KIR2DL1KIR3DL1HLA-DPB1HLA-DQB1HLA-DRAHLA-DPA1BDCA-1(CD1C)BDCA-4(NRP1)CD11c(ITGAX)T-bet (TBX21)STAT4STAT1IFN-γ(IFNG)TNF-α(TNF)GATA3STAT6IL13STAT5ABCL6IL21STAT3IL17AFOXP3CCR8TGFβ(TGFB1)STAT5BPD-1(PDCD1)CTLA4LAG3TIM-3(HAVCR2)GZMB
Genes (43): STAT5B CD86 IL21 CTLA4 CD79A HLA-DRA KIR3DL1 CD8B KIR3DL3 IL17A CCR8 HLA-DPA1 CD8A STAT3 KIR2DL3 BCL6 CD2 IL13 FOXP3 LAG3 KIR2DL1 GZMB STAT6 CCL2 CD19 KIR2DL4 STAT1 CCR7 KIR3DL2 CD3D VSIG4 STAT4 IL10 IRF5 HLA-DQB1 GATA3 KIR2DS4 CD68 CD163 MS4A4A CD3E STAT5A HLA-DPB1
